Paper: PMC12315878 (part 12 of 13)
Source: Rummagene, which extracts columns of genes from supplementary tables. Genes are given as human symbols even where the study used another organism, and not in the table's order.

Column: Supplemental_Table_S13.xlsx-Fetal-Gene_Ensembl_ID
Genes (2088): ZNF559-ZNF177, CD164, ARIH2, CARS1, LRRC39, MMP23B, CCDC181, NAXD, TOP3B, NUP43, TRIM23, RTEL1, ZSWIM3, ZNF260, RASA4B, LANCL1, IQCN, ZNF554, FAM240C, TTF2, RAB23, MGAM, FAN1, SPINK8, CDK10, TSR3, ZDHHC17, LBHD1, RPL18A, PLEKHA8, ACADM, MORC3, GET1, SERP1, SMYD5, TMOD3, FIRRM, HS2ST1, WAPL, SEMA4F, ZNF682, CEP170B, WNT10B, IBA57, TEF, UPF3A, CHCHD5, SENP1, SMAP1, POP5, CD320, STPG1, ZNF713, TEFM, AKR1A1, RMND1, OAZ1, REEP5, SPCS1, TMEM126A, RAB3D, UTP18, CHMP7, GALK1, EIF1AD, TNFRSF10B, ZNF530, CYP27B1, CHMP1A, ZCCHC9, ATP5F1A, ANXA9, CCKBR, TRMT61B, FASTK, CCDC61, XRCC3, NDUFAF6, AGAP5, JAGN1, IRF7, ZNF846, ARL17A, PMM1, CATSPERG, SHMT1, PRSS53, GEMIN4, DPY19L4, ZSCAN9, ANKRD10, ZNF528, CBR1, ZNF749, GLIPR1L2, TRIM5, NEK11, TNNT2, NUP85, DRC2, NUP107, ERRFI1, EFCAB6, ARPC4-TTLL3, ZNF496, PPOX, P4HTM, TPPP, WASHC3, STPG2, DIPK1B, ZNFX1, SMUG1, GNPTG, IL36G, SLC35F5, MED25, SCARB2, SP6, SAE1, ZNF585B, GDF9, ZNF639, CBFB, RSPH9, ZNF221, CERK, TMA7, KRTCAP3, ERV3-1, TTLL7, RPRML, EPB41L5, EXOSC3, GSPT1, PRDX2, LTBP3, RPUSD3, NDUFV1, TMEM259, GGA1, MSH2, ANKRD54, RTL10, BOLA2, LNPEP, STK40, HEMK2, LGALS1, SLC37A3, HGFAC, LASP1NB, SNRPB2, SKP1, CTNNAL1, WDR45B, SMIM20, LGI4, NT5M, ALDH18A1, POLR1D, NOLC1, RHOT2, MSL1, LCA5L, MYDGF, SIRPB1, ZNF417, SPIRE2, ZNF562, MLH3, RHEBL1, PGBDF, LRP11, NDUFA10, GPS2, ZKSCAN8, STOML1, TTLL12, PFDN5, RNPS1, GYS1, DHRS7, YJEFN3, CPNE3, ANKRD65, PARP3, TARS2, INPP5E, THBS3, NINL, DND1, TRAF1, GPR161, BORCS7, NOXA1, KCNIP2, COPS7B, KLHL27, ZNF451, ZNF91, CLN6, BPGM, TCF19, MCM3AP, RPS5, COL11A2, ZNF135, SNRPC, CACNA1D, G6PC3, GRB2, ZBED8, CD46, RNASET2, DSE, KCNAB3, BAZ1A, ZNF879, PRLHR, HEATR3, TSSC4, OBSL1, TLR10, GATC, NME6, ZNF584, EXOSC1, SMIM26, TMEM43, ACO2, PACC1, BTN3A2, NRIP3, MRPS7, CBX3, RPS8, CFL1, KLB, DENND11, GRK4, ZNF670, VPS37B, FAM133B, DMWD, RCAN1, TPM2, CRLF3, ZKSCAN1, MALRD1, FCHO1, TMEM196, IFIT5, SETD6, ZFP1, HSD17B11, DBF4B, CEACAM19, METTL21A, NOP53, LRRC4B, DGKA, TPD52L2, TMOD2, NT5C2, HSP90AA1, LIN37, HP1BP3, SPMIP6, TAGLN, TTC19, MDFI, ALS2, DR1, PGP, COL6A2, COX6B1, SPICE1, NBPF1, FAM8A1, CFAP96, BTN2A2, EIF3C, LIPT1, SHLD3, ERAP2, MPC2, FHIP1B, SYNE3, RFC3, ZNF257, NADK2, GINM1, HMG20A, PRPF6, BOLA2B, HLA-F, OGFOD3, NDUFB6, CSRNP2, RPL18, PYROXD2, PCNT, NIPAL3, SFXN2, FYN, CTU2, METTL18, PYGB, ATP5MC2, GZMM, CBLL1, HBA2, TRMT10B, HRAS, NDUFS2, EEFSEC, PWP2, HLA-DQB2, PPWD1, PLPP5, POFUT4, ACOT8, CRELD2, MIX23, DDHD2, MED17, SPATS2, MFN1, SLC25A46, ZBTB1, KLRC2, PGBD1, MED20, ZNF544, CCT8, PDF, OR9A4, CABLES2, ZNF213, EFCAB13, SDR39U1, SNX32, MCEE, MASTL, MRPL30, C15orf40, ARL17B, NUDT22, LCLAT1, SMDT1, SLC9C2, COG4, GOT2, C6orf120, PVRIG, GARS1, RABGEF1, FDFT1, MRTO4, ZNF28, WDR5B, STX3, SLC35D2, CAV2, TES, TNFSF4, ARPC3, HACD2, ZNF233, SERINC3, SLC25A39, PRPF19, XKR9, PCM1, CHMP4A, AP2B1, WDR6, EXO5, RPS23, GSTM4, TIMCC, NIF3L1, RBM48, CHEK1, SMPD2, TAF6, MRI1, FAM228B, RPF1, UFL1, FAM149B1, CMBL, CFAP44, KLHL7, ABHD8, SKA2, TMEM245, IHO1, STYXL1, PCDHA10, DHX37, FBXO43, ARL9, ANKS3, ZNF410, GMPPB, QTGAL, CENPP, GNL2, PRDM4, MISP3, ZSCAN31, WDR90, ACTR8, CSTF2T, RPGRIP1, WDR18, ARID3C, TRIM65, TMEM116, ATP6V1E2, MTURN, VPS4A, LSM10, RPS16, DOHH, BTN3A1, ZDHHC20, CASC3, WDR27, WDR31, TMEM205, TELO2, C20orf203, ULBP3, DHRS4L2, TCEA2, PAK1IP1, VWA7, POGLUT1, PANK3, ZNF740, NASP, CATSPER2, YBX2, TIPRL, EPS8L2, ZNF517, ZNF84, ZNF439, PGD, TDG, SYNJ2BP, CCNI, CCL4, SESN2, CHAF1A, ZNF154, H4C13, SHLD1, ZNF585A, APOL2, ZNF792, DCAKD, NKPD1, CARS2, TMEM80, ARRDC1, SLC1A6, BMS1, DESI1, EBNA1BP2, TMEM216, TASOR2, ARF4, SLC68A1, ZNF100, PEDS1, LRRC37A2, SMIM17, PPFIA4, MYO15A, L3HYPDH, ERCC1, MRPL38, UTP15, VPS9D1, CROCC, FMC1, FECH, POLR2E, PHACTR4, EIF6, DNPEP, CEP43, CFAP91, NUBP2, HMGB1, NCBP2AS2, TMEM232, ZNF671, SPAG4, CAB39, FAM227A, HMGCL, RCN1, CCNA2, TMC4, TNFRSF1A, FERMT3, TM2D3, CSKMT, CENPN, GLT8D2, VPS29, HSDL2, ABI3BP, CHCHD4, LYRM7, UBAP2L, EMC4, MITD1, CFAP46, TTC7A, RNF114, GNA13, ABCB8, CPSF2, TMEM167B, RPL12, TTC5, ULBP1, ATP5MC1, SLC4A1AP, CDCA8, ZNF418, ENTPD3, PRPH2, RGP1, NPIPB2, C18orf32, QSOX1, ALPL, AMH, ZNF334, BBIP1, IKBIP, VAMP1, CCDC13, ZNF583, ATG4C, GSTZ1, PCDHGA6, PRPF4, BTBD9, KIAA0408, MC1R, KLHL25, SNRNP40, TMCC2, ZNF493, PITRM1, MRPS21, UBA52, HHIPL1, SLC16A9, MVD, FIBP, GLRX5, ZNF559, C1QTNF4, CHRNE, ODAD3, GAPDH, ZNF132, EDF1, C6orf163, TMEM87B, ZC2HC1C, NIP7, PINK1, INVS, DRD4, RRP7A, PDIK1L, DNALI1, EPHX1, ZNF649, GRWD1, ZNF576, ULBP2, PPP1R16B, CYP2C8, RBM43, SLC35B4, GLYATL2, AGER, MAPK13, COMMD10, DDN, BSG, B4GALT7, COX7A2L, RPA2, TMEM248, NPIPB12, CHCHD2, CDK11B, PTGIS, RHBDD3, ARHGEF19, FMNL1, GIGYF1, GPR108, ZNF696, KCNA3, TXN2, DOP1B, TOP3A, POLR2B, LRRC37A, ZNF134, TGM1, NAPB, COX6A1, HERPUD2, KIF15, ZNF30, PCDHB2, VMP1, TTLL3, MIDEAS, DYNC2I1, C6orf52, PIGB, TMED8, TSTD2, TDRD5, ERMARD, UVSSA, COX7A1, MTR, CLOCK, NRG4, TSGA10, ZNF143, DHX30, CCT3, RSPH4A, RNF41, TMEM272, DNAJB4, IFT74, TMEM179B, ARHGAP42, ZNF169, ZNF195, CREBZF, SPACA9, AAAS, DNM1L, ACKR1, ZBTB6, CENPV, TGOLN2, ACYP2, DIP2A, SNX16, KIFC2, NPPA, ZNF841, TMEM237, CENPS, FAM227B, TRMU, COQ3, PAPOLA, PROCA1, ATP5IF1, RETSAT, FAAP100, GINS1, SLC35A3, MRPL20, DCBLD2, DNLZ, ZNF286A, ZNF419, TEX10, GALNS, UBE2Z, PRIM1, TIMMDC1, LARS1, UQCRHL, EPPK1, SDCBP, CYTH2, HES4, ZNF66, ANXA7, TIMM29, TNIP1, ACOT2, SPECC1, ANKRD23, MADCAM1, SYNDIG1L, GPATCH1, CTSA, PIGV, CNPY4, NARS2, ZNF446, RTF1, CLCN7, ZNF8, GOLGA3, GPSM1, CMTR2, RRM1, POMP, TTC13, WFIKKN1, MICA, ZNF660, UQCC6, NOL9, LSM1, HLA-DRB5, BTG2, TAF1C, CLCN2, TSEN15, DYNC2I2, FLOT1, ZNF681, ATF5, INTS14, BCAR3, DIPK1A, SUPT5H, NAA38, INCENP, ARHGAP1, U2AF1L4, TADA2B, DALRD3, CLEC18C, NOVA2, CASD1, ENGASE, ADAP2, YBEY, PTPN18, F2, RPS17, STMN3, CAPN2, SF3B2, ZNF284, SNRPN, CCDC82, COQ7, NME1-NME2, NEK2, KXD1, POP4, LEMD2, PNPLA7, SMCR8, PGLS, AKAP13, AKT2, FASTKD4, RASA3, UBXN2B, CUL7, CHMP4B, ZNF589, AS3MT, ELL, SH3BGRL3, BEND6, BCKDHA, ARL16, CHRNB1, COX19, LMTK1, JAM3, CHRNA4, ABCF2-H2BK1, HERPUD1, BRK1, HLA-DQB1, MRPL39, ZMAT2, KLHDC8A, PSMB5, FBXO22, OR2B8, CAV1, NR2C1, DNAJB12, TBC1D2, FOXRED1, LLGL1, ZNF805, TXNDC15, ZNF311, RALY, TAOK2, GTF3A, CTSO, POLR3H, AMT, TRNP1, CEP85, FABP7, ACBD7, LAMTOR5, STN1, ZNF543, NBR1, FBLL1, TMEM185B, SMIM8, PHETA2, TAS2R4, GPD1L, CSNK1G3, BIN1, HCN3, UFSP1, RUNDC3A, C1orf174, NDUFB10, TMEM44, CWC22, CYP51A1, ZNF501, CFAP92, RNF216, NAGA, ZNF552, ZSCAN18, TMEM91, ZNF93, C4B, MROH6, PHTF1, GGCT, ATG14, PI4K2B, NT5C3A, TVP23C-CDRT4, PIERCE2, SH3PXD2A, ZNF549, SLC9A8, SDF4, NDUFS5, IFITM1, MAPDA, SNUPN, MAEA, B9D2, ARPC2, ANAPC13, SYNJ2BP-COX16, SLC4A2, TPST1, AFG2B, UBE3B, C12orf76, IP6K2, CAMLG, GCNT2, SDHC, TSPAN31, ALG12, YEATS4, QRICH2, IQCB1, HES6, WBP1L, CBR4, CLIC1, SNRNP27, SLC35E2B, UBE4A, PSMA7, CCT6A, LRP2BP, MAP3K7CL, DNAJC27, TRAP1, MLN, DDTL, APRT, XRRA1, DMAC2, ACTMAP, CEP104, CCDC163, CFAP70, BLZF1, ZSCAN21, ITPRIPL1, NECAP2, ALG11, NIPSNAP1, PACRGL, ALDH2, ABCB10, DEMA1, ELAC2, HIBADH, TIGD6, MED28, RPL37A, DNPH1, IFT122, MIB2, MRPL46, ARNT, RGPD8, MRPL15, RPL32, ZNF34, GEMIN7, ZFAND2A, UBE2Q2, PSMB7, HEXD, NUAK1, INSYN1, RBP1, CTC1, NMNAT1, NSMCE3, TP53BP1, WBP2NL, PTOV1, CASP9, SEC31B, SMURF2, TOP1MT, ACOT1, PIWIL3, RPS11, SNX22, UBXN6, RPL14, UEVLD, POLR2J3, H2AC7, ATP6V1G2, LSG1, UQCC2, DPH7, ZNF615, SAXO2, CYP1A1, BOC, NCBP2, TIPIN, CDK5RAP2, ZIK1, HAPLN4, SLC41A1, MBIP, B3GALT9, KATNA1, LYPD6B, TRIAP1, GGCX, NMRAL1, EIF5A, LYG1, TAX1BP1, TMEM129, ASPHD1, TSEN2, VPS53, RAB27A, FBN2, ADAR, MZF1, ZNF500, CFAP97, KCTD20, FRMD6, NSG1, ATRAID, MMUT, USP36, VN1R1, GFER, CCDC57, FBXL12, CRYGD, CHPF2, ARID3B, RAP1A, TMC5, HYI, DHRS1, DPP9, PECR, HDLBP, P4HB, ZNF429, PILRA, PCDHA2, MMP24OS, RNASEL, HEMK1, CAMK1D, NUDT3, C11orf65, ARL14EP, KLHL24, ABHD12, HSD17B14, MRPS31, ZSCAN26, YJU2, SLC27A4, PEX6, CCDC25, ITPR3, PCDHB7, HSPA1L, H2BC6, ELAPOR1, EXOSC8, TTLL5, MTERF4, TSPYL4, DNA2, IWS1, TVP23C, KRT23, STARD6, BICRAL, RPL36, RMI2, GHITM, TSLIG2, PCSK7, TARS3, KARS1, FBXO34, METTL26, SLC43A1, CWF19L2, CNOT9, UBASH3B, SNX17, ZNF502, MBTPS1, FTCD, THOC1, GARIN2, TLCD3A, MARCHF7, BPHL, CCT6B, LY6G5C, KAT8, ZNF773, NUDT13, PPP2R3C, ZNF587B, DNAH12, RABL2A, RNF175, SAT2, TTC9C, SLC25A32, ADORA1, ZNF780A, TTI1, RHPN1, SETD9, GTF3C6, TSFM, CHRNA5, PSMB1, LGALS3, ZNF487, EFEMP2, VMA22, COX14, HSDL1, WDR48, ACP2, IFITM3, DNAJC18, NVL, ZNF324B, APIP, HPS4, MRPL35, ZGLP1, NXN, SASS6, CCT7, PSMG4, ZNF568, ZNF354B, RPS7, ZBBX, IST1, NUP42, MCM6, GATB, OSBPL7, ADCY10, RPL36AL, C5AR1, CCDC15, TPM3, CCDC127, AQP11, SNAPC5, BBS10, GPR135, HLA-A, TMEM128, CFAP210, ATP5MJ, DNAAF19, SCFD2, NDUFA6, DUT, PLEKHM1, BAIAP3, RPS26, RPAP2, DDT, ARF3, LXN, KIAA1143, ABITRAM, GRAMD4, ZCCHC4, RPL9, PELI1, ERVK3-1, SPPL2C, NUP54, ZNF668, PHF12, PDCD2, TRIM69, BST2, CHD2, DNAJC9, TMEM101, CPPED1, EIF4G3, BCL2L15, TUT4, CPT1C, VARS2, NPIPB13, LCMT2, SARAF, DRC4, BTBD1, TDP2, KLHL12, FNDC4, LCN12, STAB1, INTS11, SLC26A8, IPO4, AZU1, APTX, LY6G5B, SULT4A1, FKBP2, PEX39, DHX32, HAGH, PHF10, TRNT1, UCP2, MTMR10, WDR46, TCTN2, SPATA21, ZGRF1, CSTB, ZNF343, ANAPC2, NOP10, CCDC152, CSGALNACT2, TMEM9, PPP1R37, MATCAP1, TUBA1C, TCTA, RPS20, METTL3, YKT6, SZRD1, ZNF547, KLF16, ST8SIA1, POMC, ERGIC3, GTPBP10, JRKL, MTCL3, POLR3K, NAGS, ALG10, SDHB, RPLP2, TYMS, PTMA, KRR1, CDKL3, OVGP1, ZNF155, CEP68, NSF, CD151, ZFP69, RMDN2, PPIL3, GBA2, EYA3, RMDN1, GNG10, ZBTB4, CCND3, CPT1B, HLA-DMA, INA, IGHMBP2, ZNF593, GTF2H4, RNF40, CCDC91, LANCL2, WDR4, SREBF2, ITGA3, FRA10AC1, MTFR1, ALAD, MED31, SYMPK, KRI1, ACAD8, TMEM165, SRP72, CAPG, ZNF75A, WBP2, GFM1, PPDPF, ANKFY1, ZFP41, ANO7, YY1AP1, JKAMP, CHLSN, GTF2H2C, HMCES, SLC2A9, ELP5, PDE7A, PSMD2, KNOP1, LRRC73, PPIL6, HSF4, C15orf61, HMGCS1, DSCC1, IFTAP, PASK, RANBP3L, LMF2, SART3, ADAT1, GPR137, NME2, DZANK1, NAA25, CCDC137, RASSF4, PTPN21, DHRS4, AIRIM, IMP4, LDB1, ZNF772, TUBGCP6, CBR3, ING5, GOLT1B, PCDHB4, RBAK, ZNF507, WDR82, CDPF1, ALDH16A1, CSAD, SULT1A1, ST3GAL6, USP13, DHPS, OXLD1, RAD9B, SPATC1L, NCR3LG1, ZNF391, PES1, OMA1, AP3S1, MTHFSD, EPCAM, CIPC, GUCA1B, ZSCAN30, ZSWIM7, RNF7, PCMTD2, DEPDC7, GPC2, KLHL42, POLI, SRP19, LRPAP1, RPL13, EXOC6B, INPP1, SPATA7, ALDH1L2, OPA3, CNGA4, MDH1B, ACCS, CTNND1, TOP6BL, BORCS5, TRIP13, SLC35C1, WARS2, USP40, CLXN, ZNF266, NATD1, TIRAP, GCFC2, RPS15A, RHOT1, POLR2L, ELP3, TMEM17, RBSN, RAMAC, SPON2, KLHL18, DDX42, SLC17A5, ATP5MF-PTCD1, USE1, GSTP1, MOGS, PHPT1, ZNF302, ZNF586, NR1D2, NUDT2, FHOD3, ITPRIP, LZTR1, IK, HM13, SAPCD1, ZNF483, CSDE1, LRRC14B, ZFP82, GTF2A2, CCNT2, TIMM10, COG8, FAS, HSD17B12, XRCC2, SF3B5, NUTM2D, PIK3R4, FRAT1, CSRP2, MAN2B2, RNH1, LRCH3, VPS26B, MRPL22, C19orf18, PSMA4, DIDO1, EFCAB14, SRA1, CYP21A2, AK9, SLC67A1, RAB5A, DDX59, MTMR6, MANBA, STMP1, CCN3, GOLM1, ZDHHC6, VAT1, CCDC40, LDHD, MCM9, FTSJ3, CIAO3, MYC, EIF2B3, DAP3, RBL2, GATM, MRPL47, IFI16, MEIOB, CDRT4, KIAA0753, ZNF814, ZNF577, PNMA2, ACOT4, GUK1, ARHGAP27, CORT, PSMF1, NAPEPLD, ZNHIT1, FNBP4, UFSP2, RGS14, GNPAT, DFFA, NHLRC1, ZNF623, MED4, RBCK1, KPNA5, CNTROB, ARHGEF7, ZNF512B, TOMM40L, BLVRA, MROH8, CYREN, KANSL2, INTS10, ZNF208, CKS2, RECQL4, ECE1, SNAPC4, TADA3, SNAP47, ZNF697, IPO7, HMMR, ADGRD1, CORO7, SEPTIN2, AHCY, MEIS1, PILRB, CCDC142, PDCD6IP, PFN4, MAP2K2, TICAM1, PLCD4, KIF20B, GAA, LNP1, LRG1, CCDC7, MARCHF4, IFFO2, MGME1, KIF1A, DCXR, MRPL42, ZNF397, RBBP9, LIMA1, GAB2, TGFBRAP1, CFAP36, ZNF606, COA8, TIE1, ARVCF, RBM23, ZNF98, ZNF800, TRPV3, SSR1, POLR2C, ZNF251, MESD, SCRN2, CPNE1, CYP2D6, ZNF385C, SLC25A24, FEM1B, PDHB, C2CD5, TAS1R3, TCFL5, PTPMT1, COX4I1, PNMA8C, WFDC3, IRGQ, ATP23, SFT2D3, ANAPC7, LYAR, ZBTB24, HADHA, ZNF641, COQ5, KNSTRN, ZKSCAN3, MCFD2, MTMR9, TRAPPC2B, CHUK, PIPOX, POLR1H, C4A, AXDND1, ARG2, MZT2B, NAPRT, S100B, NDUFS1, LIPA, EIF5, RPL13A, CDC16, APOE, ZSCAN16, HDDC2, RPS13, CSRP1, NTPCR, ZNF708, TBCA, CLDN15, NUDT19, B3GALT6, RNF157, RACK1, TTC21A, PCCB, NOC3L, MGAT5B, TBC1D26, PITPNM3, SHC2, NUDCD1, RUFY1, TRPM4, CTBS, PDPR, S100A13, MADD, SMIM45, NSA2, CHRNA2, SMU1, S1PR2, MEAF6, CCNC, ILRUN, GNL3, CFAP410, TCP11L1, WDFY2, KIAA1671, NT5C, H4C3, NPM3, NHSL3, TMEM50B, PXK, TAS2R5, METAP1D, RARS2, ALDH8A1, XRCC1, KANK3, FBXO42, EXOSC6, MLYCD, LAMTOR4, DMAC1, MTCL2, IRAK3, VCF1, DRC9, ADAMTS14, TBC1D16, ZNF283, RNFT1, CNN3, DTX3L, SLC35A1, PRMT6, LRRC75A, MRPL51, DOP1A, PPIG, UNC45A, KMT5B, FBXW12, PSTPIP2, ATP5MC3, RNF227, CUBN, BCAT1, CDIP1, MRPL21, CD81, LSS, CPLANE2, AFDN, SERPINC1, ZNF529, PCDHA4, MORN3, DDHD1, ARV1, MRPS9, TMEM81, EIF4A1, NCKIPSD, DDX27, ESYT2, YJU2B, LAP3, MRPL53, OAS2, STAG3, MKLN1, TUFM, TEKT3, GPNMB, MGST3, FAHD1, NT5DC2, STX16, ZNF329, ATP9A, CRCP, FNIP2, NDUFB3, NOM1, KRABD2, CMPK1, PPM1M, TBC1D32, CERCAM, CAVIN4, CELF1, HTATIP2, BAG4, USP6NL, WBP1, PISD, ITGAV, SUMF2, MRPS18C, TNFRSF17, NPR2, NMRK1, ANKRD36, CENPQ, PPIL4, ATP5MF, TMED2, DYNLT1, PCDHA12, RPS3, SLU7, DIS3L, NDUFAF1, GCLM, ZNF253, TNFRSF13C, HECA, TCTN3, LONP2, NAT16, OCLN, RPS14, DKK1, ZBED8L, BIVM, TRAPPC2L, NOXO1, GNMT, CENPH, GALM, WDR97, MYLK4, CLK2, CYBA, BLTP3A, C6orf62, NCAPD2, TMEM107, PCDHA13, DDX17, RPL8, SNRPG, RAB32, RIMKLA, POMT1, RPS24, PSMD13, ZNF304, FRRS1L, NT5C3B, HLA-C, TIMM10B, ZNF506, ERCC4, RC3H2, RNF215, EXT2, UPK3BL2, RBM19, TXNDC5, MRPL48, GOLGA8N, CCDC74B, RFXANK, CARD8, PNMT, SPINK9, SLC5A6, BNIP1, MTHFD2, QNG1, PLEKHA6, PCDHGA11, THTPA, MARK3, MAP3K6, TOM1L2, PMF1-BGLAP, FKBP11, RPUSD2, DOC2A, SWSAP1, IGFALS, NUDCD3, PARP2, HAUS1, HMX1, C17orf100, CCDC88A, CERS5, KIAA1586, FASTKD2, CCT2, ELFN1, ACAD9, MTRF1L, FREY1, GOLGA6L9, STIM2, TOLLIP, POLR1B, RFFL, ZNF669, PTGR2, SKIC2, LOC124902694, PCDHA8, MMAB, AKAP3, TMEM225B, PSMC5, CNN2, HLA-DRB1, PEX12, MRPL10, USP35, SULT1A2, SH2D6, CENPK, MFF, SMG5, ZMYND19, MRPS22, RHBDL1, UBXN2A, ZKSCAN7, TP53I3, ABCA7, RFC4, DCAF13, CHMP2A, CLEC4M, TGFB1I1, EFNA1, WDR11, MKNK2, ZWILCH, MAP2K5, PABPC1L, ZBTB40, RNASEH1, PLEKHN1, ATAD3B, SLC5A11, CPNE2, MAPK11, PKIG, INPP5K, RBBP5, CKAP2, PRR3, DDX55, ACADS, MGRN1, TRIM47, CRYGS, SPA17, VPS26A, FAM120B, COQ4, HMBS, ALKBH8, ANKRA2, PCYOX1, DDX20, GDI2, EPS8L1, DTWD1, TMEM14C, WTAP, TCF25, GDPD3, AMIGO1, TSNARE1, PRSS55, SMARCAL1, RLF, ZNF226, FAM222B, ZNF234, UTP25, NINJ1, KIF1B, CYBC1, NDUFAF8, EIF2B2, PRADC1, SGSM3, TOMM7, PPAT, AP1S1, CARMIL3, IGFL2, MINDY1, YIPF5, EFHB, MOB3C, ZFP2, RPS2, NCBP3, CLBA1, MCRIP2, B3GALNT1, CCDC154, TRPT1, RNF169, MDC1, PPP1R15A, SELENOK, RNASEH2C, ENTPD6, REV1, MTARC1, A1BG, RPS9, ECSIT, PPIL1, OSBPL5, ZNF426, XRCC6, MRPL43, ERICH1, ATF4, MELTF, MTIF3, ATG12, ZNF268, LRRC20, LSM6, ZNF607, QRSL1, TIMM44, THUMPD2, PAAF1, RPL41, ZFP30, SLC25A44, ZNF337, ZNF510, OSBP2, THNSL1, ASNS, HAUS4, C17orf107, TTC4, DSTYK, IDH3B, GALC, CILP, ATP9B, RWDD2B, PLCL2, LINC02210-CRHR1, ZNF112, RAB24, ACTR1A, SLC25A51, APOLD1, GABBR1, NXPH4, ZNF624, HLA-DMB, PCYOX1L, RABGAP1L, GDF11, PGAP6, ZNF404, ENDOG, ZNF432, SCO2, SPDL1, NMD3, CFAP119, GPX4, EML4, AURKC, PCNX4, TRIM66, MXRA7, POLDIP3, KANSL1, GPR26, ZNF124, ZNF605, BCL2L2, YTHDC2, MTO1, PER2, SLC7A9, NAPG, LRRC8C, STAT1, NQO1, ELP1, MTIF2, RPL7L1, PBX2, ZNF730, PTCH1, INO80B, SNX19, GFM2, PPP1R12C, ZNF548, MICAL1, EIF3F, SCAND1, GPR35, ZSCAN23, NEU3, TMED5, LIG3, MICALL2, OSCP1, NPIPB9, FCGBP, MPI, F11R, RCCD1, ZNF561, UNK, AUP1, ZKSCAN5, INPP5B, HADHB, SELENOW, ANKRD26, MPP2, RPS10, CNKSR1, TPRKB, BBS7, ZNF587, LRRC56, P4HA1, NUMA1, ZSCAN12, FOXRED2, SENP7, CABP1, COMTD1, TSTD1, MAPKAPK5, ARAP3, HMGXB3, TOMM5, ATG10, GLYCTK, PTDSS2, PPCDC, SLC6A16, IVD, CDC26, TTC31, ZNF232, C12orf60, GDE1, EEF1AKMT3, MLH1, CENPX, NME1, NFE2L3, ZNF181, ICAM2, SNF8, TREX1, RNF24, TBX15, ZNF717, IRF3, NOP56, CLEC18A, RAD52, DDX19B, GCSAML, ALG8, SCN11A, CLNS1A, PPP2R1A, CTHRC1, MED13, FN3KRP, PUS7L, MYG1, MTPAP, TRMT13, RNF149, PRKAB1, ITIH4
